Paper: PMC3415258
Source: Rummagene, which extracts columns of genes from supplementary tables. Genes are given as human symbols even where the study used another organism, and not in the table's order.

Column: v1.xml-Table_1-Gene
Genes (10): ADCY7, IRAK1, IRAK2, SIGIRR, TLR1, TLR4, TLR6, TLR8, TLR9, TRAF6
